Paper: PMC7155947
Source: Rummagene, which extracts columns of genes from supplementary tables. Genes are given as human symbols even where the study used another organism, and not in the table's order.

Column: v1.xml-Table_2-Gene
Genes (28): ABO C4A CDCA7 CYP21A2 EFEMP1 FNDC1 FUT2 HLA-A HLA-DQA1 HLA-DQA2 HLA-DQB1 HLA-DQB2 HLA-DRB1 HLA-DRB5 IER3 IZUMO1 NOTCH4 NTN5 PRRT1 PTCHD3 RASIP1 RNF39 SACK1E SURF1 TBX1 TRIM27 TRIM31 ZFP57
